Source: Rummagene, which extracts columns of genes from supplementary tables. Genes are given as human symbols even where the study used another organism, and not in the table's order.

Genes (49): ANKRD22, ARG2, ASPH, BMX, CAMK4, CCR7, CD163, CD28, CD3E, CD3G, CD74, CD96, CEACAM1, CLC, CLEC4D, DAAM2, FCMR, GPR174, GPR183, GPR84, GZMA, IL18R1, IL18RAP, IL1R2, IL7R, ITK, LEF1, LGALS2, LRRN3, MCEMP1, MMP8, MMP9, MS4A1, MS4A4A, NLRC4, NSUN7, OLAH, P2RY10, PFKFB2, PROS1, PYHIN1, RETN, SACK1A, SKAP1, SORT1, STAP1, TDRD9, TRAT1, VNN1
Column: 40001_2023_1061_MOESM3_ESM.xlsx-Sheet_1-ID; 40001_2023_1061_MOESM3_ESM.xlsx-Sheet_1-Gene
Caption: differences in gene signatures between the two clusters divided by immune cell composition (Fig. **3**)  Additional file 3: Table S3. The IRGs between neonatal sepsis patients and normal samples

Genes (45): ADAM9, ANKRD22, ANXA3, ASPH, BMX, CD163, CEACAM1, CLEC4D, CST7, DHRS9, ENTPD7, FAM89A, FCGR1A, GPR84, GYG1, HP, IL18R1, IL18RAP, IL1R2, LGALS2, LRRN3, MAP2K6, MCEMP1, MME, MMP8, MMP9, MS4A4A, NECAB1, NKG7, NLRC4, NSUN7, OLAH, OLFM4, PROS1, RETN, RNASE2, SHOC1, SLCO4C1, SMPDL3A, SORT1, TCN1, TDRD9, TMT1B, VNN1, VSTM1
Column: 40001_2023_1061_MOESM1_ESM.xlsx-Sheet_1-ID; 40001_2023_1061_MOESM1_ESM.xlsx-Sheet_1-Gene
Caption: The DEGs between NS and normal samples are shown in Fig. **1**  Additional file 1: Table S1. The DEGs between neonatal sepsis patients and normal samples

Paper: PMC9972688
